Source: Rummagene, which extracts columns of genes from supplementary tables. Genes are given as human symbols even where the study used another organism, and not in the table's order.

Genes (10): HSPD1 GAPDH PGD LTF H2BC13 HSPA9 RRBP1 AIF1 ENO1 G6PD
Column: 41598_2024_73966_MOESM1_ESM.docx-1-Figure3B

Genes (6): CPT1A KAT2A EP300 SIRT5 GAPDH SIRT7
Column: 41598_2024_73966_MOESM1_ESM.docx-3-Figure3D

Paper: PMC11458836
